Paper: PMC7858649
Source: Rummagene, which extracts columns of genes from supplementary tables. Genes are given as human symbols even where the study used another organism, and not in the table's order.

Column: Table_1.DOCX-0-Hugo__Symbol
Caption: 32 DMGs between the two cohorts, ranked by order of p-value (Figures 4C,D and **Supplementary Table 1**)  Click here for additional data file
Genes (32): PHKA2, MYH14, F5, A2ML1, ADGRG4, KDM2A, PCLO, PCSK5, RBMXL3, FAM133A, ZNF469, NAV2, TTC28, ARID1A, GIMAP4, POU4F2, GRM7, ERBB3, MAPK1, HLA-B, MBD5, CADPS, ROR2, ITGA8, ZNF526, PRUNE2, MAP2, TP53, CDC42BPA, UTRN, QRICH2, TNS3
